Paper: PMC8111329
Gene lists read by software from the paper's tables and supplementary files (Rummagene). Names were converted to human gene symbols, whatever the organism studied; row order is not kept.

Column: supplementary_table_1.xlsx-Primer-Supplementary_Table_S1_Primers_and_antibodies_used_in_this_study
Caption: Supplementary Table S1 Primers and antibodies used in this study
Genes (18): AAK1, ACTB, AGO2, ANXA6, ATP11C, BHLHE40, BIRC3, CAPNS1, CLDN1, GPRC5A, KRT14, MCL1, NOLC1, NRAS, PERP, PLK1, RAD23A, SEMA3B
